Paper: PMC9438273
Gene lists read by software from the paper's tables and supplementary files (Rummagene). Names were converted to human gene symbols, whatever the organism studied; row order is not kept.

Column: 13287_2022_3131_MOESM2_ESM.docx-0-Gene_name
Caption: isolation and cDNA synthesis were performed following the manufacturer’s instructions. cDNA samples were diluted **2**  Additional file 2 Table S1: Comparison of transcriptome profiles of iPSCsTLX-FL/TP and iPSCsWT. Table S2: List of media tested for iPSCsTLX-FL/TP differentiation. Table S3: List of media tested for iNSCsTLX-FL/TP expansion. Table S4: Differential gene expressions detected by RNA-sequencing. Table S5: NanoFCM analysis results of the media used in iNSCs culture. Table S6: The 25 most relevant pathways are overrepresented in the Reactome analysis. Table S7: Top 100 abundant miRNAs in iNSC-EVs. Table S8: Enriched KEGG pathways with functional categories related to the CNS. Table S9: TLX-targeting miRNAs detected in RNA-sequencing from iPSCsTLX-FL/TP and iNSCsTLX-FL/TP. Table S10: List of primers
Genes (11): ALPG, FOS, GDF3, HMX1, LRRC61, NLRP2, NPTX1, NR2E1, SIX6, ZNF560, ZNF728

Column: 13287_2022_3131_MOESM2_ESM.docx-1-Gene_name
Genes (10): ALPG, APLN, NLRP2, NR2E1, RPS4Y1, SDR42E1, SIX3, SOX21, TXNIP, ZNF560

Column: 13287_2022_3131_MOESM2_ESM.docx-4-Gene
Genes (6): ASCL1, BMP4, HES1, PAX6, PTEN, SOX2
